Paper: PMC5399393 (part 1 of 11)
Gene lists read by software from the paper's tables and supplementary files (Rummagene). Names were converted to human gene symbols, whatever the organism studied; row order is not kept.

Column: 12864_2017_3667_MOESM14_ESM.xlsx-PBC_NBC-Identities_of_the_genes_present_in_the_intersection_of_PBC_NBC
Caption: q-value < 0.05, predicted in each experiment by both approaches is 925, 532 and 2**14**  Complete list of genes present in the intersection of PBC∩NBC, along with the biological processes where they are involved, MDAG interactors and comorbid disorders where they are present. Also, PBC∩NBC significantly differentially expressed in each dataset and in all the three datasets. (XLSX 226 kb)
Genes (1357): ABCA1 ABCB4 ABCB6 ABCC1 ABCC5 ABCC6 ABCC9 ABCG1 ABCG2 ABL1 ABLIM1 ACACA ACADM ACAN ACE ACHE ACKR1 ACOX3 ACP1 ACSL4 ACSL6 ACTN2 ACVR1 ACVR1B ADAM10 ADAM15 ADAM17 ADAM22 ADAMTS1 ADCY2 ADCY3 ADCY4 ADCY6 ADCY7 ADCY8 ADCY9 ADCYAP1 ADCYAP1R1 ADGRA3 ADGRB2 ADGRB3 ADGRG1 ADGRG6 ADGRL3 ADGRV1 ADIPOQ ADM ADORA1 ADORA2B ADRA1A ADRA1D ADRA2B ADRA2C ADRB1 ADRB3 ADSS2 AFF1 AFG3L2 AFP AGER AGO1 AGT AGTR1 AHR AHRR AHSG AJAP1 AKAP13 AKAP5 AKAP9 AKR1C1 AKR1C2 AKR1C4 AKR1D1 AKT1 AKT2 ALDH18A1 ALDH1A2 ALDH2 ALDH9A1 ALK ALOX12 ALOX15B ALOX5 AMBP AMH ANGPT1 ANKH ANKK1 ANO2 ANO3 ANPEP ANXA5 ANXA7 AP3B1 AP3B2 APBA1 APBA3 APBB2 APEX1 APOA4 APOA5 APOB APOC3 APOL1 APOL2 APPL1 AQP4 ARHGAP4 ARHGEF11 ARHGEF5 ARHGEF6 ARID1A ARID4A ARID5A ARNT ARRB1 ARRB2 ARSA ARVCF ASB13 ASCL1 ASPM ATF4 ATF5 ATF7IP ATM ATN1 ATP13A4 ATP1A1 ATP1A2 ATP1A3 ATP1B1 ATP1B2 ATP2A2 ATP2B1 ATP2B3 ATP2B4 ATP7A ATP7B ATXN2 ATXN3 AVPR2 AXIN1 AXIN2 BAAT BABAM2 BACE2 BAD BAG1 BAG3 BAP1 BBS9 BCAN BCHE BCL2L14 BCL9 BCR BDKRB1 BDKRB2 BEX3 BHLHE40 BHLHE41 BLK BMAL1 BMAL2 BMP15 BMP2 BMP4 BMP6 BMP7 BMPR2 BNIP2 BNIP3L BRAP BRCA1 BSN BTG2 C1QA C1QB C3 C5 CA2 CABIN1 CACNA1A CACNA1E CACNA2D1 CACNA2D4 CACNB4 CACNG2 CACNG3 CACNG5 CAD CADM3 CALCA CALCB CALCOCO1 CALHM1 CALY CAMK1 CAMK1D CAMK2A CAMK2G CAMKK2 CAMKV CAPN10 CASP8 CAT CAV1 CBL CC2D2A CCDC88A CCKAR CCKBR CCN4 CCND2 CCR2 CCR3 CCR5 CCR6 CD14 CD274 CD2AP CD33 CD34 CD36 CD3E CD4 CD40 CD46 CD48 CD55 CDC25A CDC25B CDC42 CDH1 CDH12 CDH13 CDH17 CDH2 CDH7 CDK5R1 CDKN1A CDKN2A CDKN2B CDKN2C CEACAM6 CELF2 CELSR1 CERT1 CES1 CFB CFH CHAT CHGA CHKB CHL1 CHRFAM7A CHRM1 CHRM2 CHRM4 CHRNA1 CHRNA2 CHRNA3 CHRNA5 CHRNA6 CHRNA9 CHRNB1 CHRNB2 CHRNB4 CHRND CHRNE CHRNG CHST2 CIITA CIT CLASP2 CLCN1 CLCN2 CLCN3 CLCN4 CLCN5 CLCN6 CLCN7 CLDN11 CLDN16 CLDN5 CLINT1 CLSTN2 CLU CNBP CNNM2 CNP CNTF CNTFR CNTN1 CNTN2 CNTNAP1 COL2A1 COL4A4 COL5A1 COL6A1 COL6A2 COL7A1 CORO1A CORT CP CPLX1 CPLX3 CPLX4 CPS1 CPT1A CPT1B CPT2 CR1 CREB1 CREB3 CREM CRH CRHBP CRHR1 CRHR2 CRY1 CRY2 CSF2 CSH2 CSNK1G2 CSNK2A1 CSPG5 CSTB CTF1 CTLA4 CTNNA1 CTNNA2 CTNNAL1 CTNND1 CTNND2 CTSD CUL7 CUX1 CXCL16 CYBA CYBB CYFIP2 CYP11B2 CYP24A1 CYP26A1 CYP26B1 CYP26C1 CYP27B1 CYP2R1 CYP3A4 CYP3A5 DAB2 DACT1 DAD1 DAXX DBP DCC DCDC2 DCLK1 DDIT3 DDR1 DDR2 DGCR8 DGKB DGKH DGKI DGKZ DHFR DICER1 DIRAS2 DKK1 DKK4 DLG1 DLG5 DLGAP1 DLGAP4 DMRT1 DNMT1 DNMT3A DNMT3B DOCK1 DOK5 DPP4 DSP DTNA DUSP1 DUSP6 DVL2 EBF1 EBF2 ECE1 EDN1 EDN2 EDN3 EDNRA EDNRB EFNB2 EGFR EGR1 EGR3 EGR4 EIF2AK4 EIF4A3 EIF4EBP1 ELN ELOVL4 ELP3 ELP4 EMX2 EN1 ENPEP ENPP1 EPHA1 EPHA3 EPHA5 EPHB1 EPHX1 EPHX2 EPM2A EPO EPOR ERBB3 ERBIN ERCC2 EREG ETS2 F2 F3 F5 FABP4 FADS1 FAS FBN1 FBP1 FCGR1A FEZ1 FGF1 FGF10 FGF14 FGF2 FGF9 FGFBP1 FGFR1 FGFR2 FGFR3 FH FLNA FLRT2 FLRT3 FLT3 FN1 FOS FOXC1 FOXO3 FREM3 FRZB FSHR FSTL1 FTMT FXN FXYD6 FZD2 FZD3 FZD9 GAB1 GABARAP GABBR1 GABRB2 GABRE GABRG2 GABRP GABRR1 GABRR2 GABRR3 GADD45A GAL GALR1 GALR2 GALR3 GATA1 GATA4 GATA5 GCG GCK GCLC GCLM GDF2 GDF7 GDF9 GDI1 GDNF GFRA1 GFRA2 GGT1 GH1 GHR GHRH GHRHR GIPR GJA1 GJA8 GJB2 GJB6 GLI2 GLI3 GLP1R GLRA1 GLRA3 GLRB GLUD1 GLUD2 GLUL GMFB GMPS GNA11 GNA12 GNA13 GNAI2 GNAL GNAQ GNB3 GNG2 GNL3 GNRH1 GNRHR GOLPH3 GPBAR1 GPC3 GPI GPR17 GPR176 GPR50 GPR6 GPR85 GPR88 GPX3 GRB10 GRB2 GRIA1 GRIA2 GRIA4 GRIK1 GRIK4 GRIK5 GRIN2C GRIN2D GRIN3A GRIN3B GRK2 GRK3 GRK5 GRK6 GRM2 GRM3 GRM6 GRN GRP GSK3A GSR GSS GSTA1 GSTM3 GSTT1 GTF2H1 GULP1 GYS2 HABP2 HAGH HAPLN2 HCN2 HCN4 HDAC10 HDAC2 HDAC3 HDAC5 HDAC9 HDC HIF1A HIPK3 HMGA2 HMGB1 HMGCS2 HMX3 HNF1A HNF4A HOMER2 HOMER3 HP HPS4 HRH1 HRH2 HRH3 HRH4 HS3ST2 HSD11B2 HSD17B1 HSD17B12 HSD3B1 HSD3B2 HSP90B1 HSPA1A HSPA1B HSPA1L HSPA4 HSPA5 HSPA8 HSPD1 HSPG2 HTR1F HTR3D HTR3E HTRA1 HTT ICAM1 ICOSLG ID2 IDE IDH1 IDO1 IDO2 IFNAR1 IFNG IFNLR1 IGF1R IGF2BP2 IGF2R IGFBP1 IGFBP3 IGFBP7 IKBKE IKZF1 IL10RB IL11 IL12A IL12B IL12RB1 IL13 IL17A IL17RA IL18 IL18RAP IL19 IL1A IL1B IL1R1 IL20 IL21 IL23R IL2RB IL3 IL4R IL6R IL9 IMPA1 IMPA2 IMPDH2 INHA INHBA INSIG2 INSR IRS1 IRS2 ISL1 ITGA1 ITGA3 ITGA8 ITGA9 ITGAM ITGAV ITGB1 ITGB2 ITGB8 ITIH4 ITK ITPR2 JAG1 JAG2 JAK2 JUN KALRN KCNAB1 KCNE1 KCNE2 KCNH1 KCNH2 KCNH5 KCNH7 KCNIP4 KCNJ11 KCNJ5 KCNJ6 KCNJ9 KCNK2 KCNQ1 KCTD12 KCTD7 KDR KIF3A KL KLF13 KLF5 KLF6 KMT2A KNG1 KRAS KREMEN1 KRIT1 KSR2 LAMB2 LARGE1 LAT LDHA LDLR LEF1 LGI1 LIF LIFR LIN7A LIN7C LMO1 LMX1A LPAR1 LPL LPO LRP1 LRPAP1 LRRK2 LTA4H LYN MAB21L1 MAG MAGI1 MAGI2 MAP1A MAP1B MAP2K5 MAP3K3 MAP3K7 MAPK14 MAPK4 MAPK8 MAPK8IP1 MAPKAPK3 MAT2A MATK MB MBD2 MC1R MC2R MC5R MCHR2 MCL1 MDK MDM2 MDM4 MED15 MEFV MEGF10 MEIS2 MFAP4 MGLL MIF MITF MLC1 MLH1 MME MMP13 MMP2 MMP3 MMP9 MMRN1 MPL MPZ MPZL1 MRTFA MSH2 MST1R MSX1 MSX2 MTHFD1 MTMR12 MTOR MTTP MUC4 MVP MYCBP2 MYH10 MYH11 MYH9 MYO3A NADSYN1 NALCN NAPA NBN NCAM1 NCAN NCBP2 NCDN NCOA2 NCOR2 NCS1 NDE1 NDP NDUFAB1 NDUFS1 NDUFS7 NDUFV2 NECTIN1 NECTIN2 NECTIN3 NEFM NEGR1 NEK6 NELFCD NEO1 NES NET1 NEUROD1 NEUROD2 NFASC NFAT5 NFATC2 NFE2L2 NFKB1 NFKB2 NFYB NKX2-1 NOD2 NOS2 NOS3 NOTCH1 NOTCH2 NOTCH3 NOTCH4 NOVA1 NPAS3 NPHP1 NPPA NPPB NPR1 NPR2 NPR3 NPS NPSR1 NPTX1 NQO1 NR1D1 NR1H4 NR1I2 NR2F2 NR2F6 NR3C1 NR4A1 NR4A3 NRG3 NRIP1 NRP1 NT5E NTS NTSR1 NTSR2 NUDT3 NUFIP1 NUMB NUMBL NXN NXPH2 NXPH3 OBSL1 OLIG2 OLR1 OPA1 OPN4 OR2K2 ORM1 OSM OTX2 OXA1L OXER1 P2RX1 P2RX7 P2RY1 PADI2 PADI4 PAG1 PAICS PAK2 PAK3 PAK5 PAPPA PARD3 PARD6B PARK7 PAWR PAX7 PAX8 PBK PBRM1 PBX1 PCK1 PCLO PCM1 PCNA PCNT PCSK1 PCSK5 PCSK9 PCYT1A PDE5A PDE6A PDE6C PDE7B PDE9A PDGFB PDGFRB PDXK PDYN PDZD2 PEA15 PEMT PENK PER3 PGP PGR PHGDH PHLPP1 PHOX2B PI4KA PIAS2 PICALM PICK1 PIK3C2A PIK3C2G PIK3C3 PIK3CB PINK1 PIP4K2A PIP5K1B PIWIL2 PKD1 PKP1 PLA2G1B PLA2G2A PLA2G4A PLA2G4B PLA2G4C PLA2G7 PLAA PLAT PLCB2 PLCB4 PLCD4 PLCE1 PLCG1 PLCG2 PLD1 PLD2 PLEK PLP1 PLXNA2 PLXNB1 PMCH PMP22 PNMT POMT1 POU1F1 POU3F2 POU3F3 PPARA PPARD PPARG PPARGC1A PPARGC1B PPM1A PPP1R15A PPP1R2 PPP2CA PPP2R2A PPP3CA PPP3CB PPP3CC PPP3R1 PPT1 PRDM1 PRDX2 PRKAA1 PRKAA2 PRKAB1 PRKACG PRKAG1 PRKAG2 PRKAG3 PRKAR1A PRKAR2A PRKAR2B PRKCA PRKCE PRKCG PRKCH PRKCQ PRKCZ PRKG1 PRNP PROKR2 PROM1 PRPF6 PRR5 PSEN1 PSEN2 PSMB6 PSMB7 PSMD4 PSMD9 PTCH1 PTGDR PTGDS PTGER4 PTGFR PTGS1 PTH PTK2B PTK7 PTN PTPN21 PTPN22 PTPRA PTPRD PTPRF PTPRG PTPRO PTPRR PTPRU PVR QKI RAB2A RAB3A RAB40AL RAD1 RALGDS RAN RANBP1 RAPGEF3 RAPGEF6 RASA1 RASD2 RASGRF2 RCAN1 RDH8 RELA REST RET RFC4 RFX4 RGN RGS1 RGS10 RGS12 RGS16 RGS18 RGS2 RGS4 RGS5 RGS8 RGS9 RHAG RHCG RHEB RHOA RIPK1 RIPK4 RIT2 RLN1 RNF128 ROCK1 ROCK2 ROR1 RORB RPGRIP1L RPS6 RPS6KA1 RPS6KB1 RPTOR RREB1 RRM2B RTN4 RTN4R RUNX1 RUNX3 RXFP3 RXFP4 RYR2 S100B S1PR1 SCAP SCARA3 SCARB1 SCGB1A1 SCN1B SCN2B SCN3A SCN5A SCN9A SCT SDC1 SDC3 SDCBP SDCBP2 SELE SEMA3A SEMA6A SEMA6C SERPINA1 SERPINA6 SFN SGCE SIGMAR1 SIM2 SIRT1 SIRT5 SLAMF1 SLC10A1 SLC12A2 SLC12A5 SLC15A1 SLC16A2 SLC17A1 SLC17A3 SLC17A6 SLC17A7 SLC17A8 SLC18A1 SLC18A2 SLC18A3 SLC1A2 SLC1A4 SLC1A6 SLC22A3 SLC22A4 SLC22A6 SLC24A3 SLC24A5 SLC26A4 SLC26A6 SLC29A2 SLC2A1 SLC2A4 SLC30A3 SLC30A8 SLC38A1 SLC39A3 SLC39A4 SLC39A8 SLC39A9 SLC4A3 SLC4A4 SLC5A4 SLC6A11 SLC6A12 SLC6A13 SLC6A20 SLC6A5 SLC6A7 SLC6A9 SLC9A1 SLC9A3 SLCO3A1 SLITRK1 SLITRK2 SLITRK6 SMAD4 SMARCA2 SMARCA4 SMARCB1 SMARCC1 SMARCE1 SMC1A SMOX SMPD1 SMS SNAP29 SNCA SNPH SOAT1 SOD2 SORCS2 SORL1 SOS1 SOX10 SP100 SP4 SPARC SPG21 SPRED2 SPTB SQSTM1 SRA1 SREBF1 SREBF2 SRR SST SSTR1 SSTR2 SSTR3 SSTR4 SSTR5 ST18 STAC STAT1 STAT3 STAT4 STIM1 STK11 STK17A STK24 STMN1 STX2 SULT4A1 SV2A SV2B SV2C SYNGR1 SYNJ1 SYNJ2 SYP SYT1 SYT4 TAAR6 TAC3 TACC2 TACR1 TACR2 TACR3 TAL1 TBP TBX2 TBX21 TBX4 TBX5 TCF12 TCF7L1 TCN1 TEAD4 TEC TEF TF TFAP2B TFCP2 TFDP1 TFPI2 TFRC TGFBR1 TGFBR2 TGIF1 TGM2 THAP1 THRB TIMELESS TIMP1 TIMP2 TIMP3 TIMP4 TIPIN TIRAP TLR2 TLR4 TLR5 TLR9 TNFAIP3 TNFRSF10A TNFRSF13B TNFRSF1A TNFRSF1B TNFSF14 TNFSF4 TNIK TNK2 TNNI3K TNR TNXB TOB1 TOM1 TOMM40 TOR1A TP53 TPT1 TRAF1 TRAF6 TRH TRHR TRIB1 TRIB3 TRPA1 TRPC3 TRPC4 TRPM2 TRPM7 TRPS1 TRPV4 TSHR TSPAN8 TTC3 TUBB TWIST1 TXN TXNDC5 TYMS UBC UBE2D1 UCN UCN2 UCP2 UCP3 UGT1A1 UGT1A3 UGT1A4 UGT1A6 UGT1A9 UHMK1 UNC5C UQCRC2 USP46 UTRN VAMP3 VAPA VAV2 VAV3 VCAM1 VCAN VDAC1 VDAC2 VDR VHL VIPR2 VPS33B VPS45 VRK2 VWF WDR1 WIF1 WNT2B WNT7A WRN WT1 XRCC1 XRCC4 YWHAG YWHAH YWHAQ YY1 ZBTB32 ZEB1 ZEB2 ZFHX3 ZFPM2 ZNF202

Column: 12864_2017_3667_MOESM14_ESM.xlsx-GSE18123gpl570_PBC_NBC_signif-Significant_PBC_NBC_genes_in_GSE18123gpl570
Genes (925): ABCB6 ABCC1 ABCC5 ABCC9 ABCG2 ACACA ACADM ACE ACHE ACOX3 ACP1 ACSL4 ACSL6 ACTN2 ACVR1 ACVR1B ADAM10 ADAM15 ADAM17 ADAM22 ADAMTS1 ADCY2 ADCY3 ADCY6 ADCY7 ADCY9 ADCYAP1R1 ADGRA3 ADGRB2 ADGRG6 ADGRL3 ADGRV1 ADIPOQ ADRA1A ADRA1D ADRA2B ADRA2C ADRB1 ADRB3 ADSS2 AFF1 AFG3L2 AGT AGTR1 AHR AJAP1 AKAP13 AKAP9 AKR1C1 AKR1C2 AKR1C4 AKR1D1 AKT1 AKT2 ALDH2 ALOX5 AMBP ANKH ANO2 ANO3 ANPEP ANXA5 AP3B1 AP3B2 APBA1 APBA3 APBB2 APOA5 APOB APOC3 APPL1 AQP4 ARHGEF11 ARHGEF5 ARID1A ARID4A ARNT ARRB2 ARVCF ASB13 ASCL1 ASPM ATF4 ATF5 ATM ATN1 ATP13A4 ATP1A1 ATP1A2 ATP1B1 ATP2A2 ATP2B1 ATP2B3 ATP2B4 ATP7A ATXN3 AVPR2 AXIN1 AXIN2 BAAT BABAM2 BACE2 BBS9 BCAN BCL2L14 BCR BDKRB1 BDKRB2 BHLHE40 BHLHE41 BLK BMAL1 BMAL2 BMP15 BMP2 BMP4 BMP6 BMP7 BMPR2 BNIP2 BNIP3L BRAP BRCA1 BSN C5 CA2 CACNA1A CACNA1E CACNA2D1 CACNB4 CACNG2 CAD CADM3 CALCA CALCB CALCOCO1 CALHM1 CAMK1 CAMK2A CAMK2G CAMKV CASP8 CAT CBL CCDC88A CCKAR CCKBR CCN4 CCR2 CD14 CD2AP CD34 CD36 CD3E CD40 CD46 CD48 CD55 CDC25A CDC42 CDH12 CDH13 CDH17 CDH7 CDK5R1 CDKN1A CDKN2A CDKN2B CDKN2C CEACAM6 CELF2 CELSR1 CERT1 CES1 CFB CHAT CHGA CHKB CHL1 CHRM1 CHRM4 CHRNA1 CHRNA2 CHRNA3 CHRNA9 CHRNB2 CHRNB4 CHRND CHRNE CHRNG CIITA CIT CLASP2 CLCN2 CLCN3 CLCN4 CLCN7 CLDN11 CLDN5 CLINT1 CLSTN2 CNBP CNNM2 CNP CNTFR CNTN1 CNTN2 CNTNAP1 COL2A1 COL4A4 COL5A1 COL6A1 COL7A1 CORO1A CORT CPLX1 CPS1 CPT1A CR1 CREB1 CREB3 CREM CRH CRHBP CRHR2 CRY1 CSF2 CSH2 CSNK1G2 CSNK2A1 CSPG5 CTLA4 CTNNA1 CTNND1 CTNND2 CTSD CUL7 CUX1 CXCL16 CYBB CYFIP2 CYP26B1 CYP27B1 CYP3A5 DAB2 DAXX DBP DCC DCLK1 DDR1 DDR2 DGCR8 DGKB DGKH DGKI DHFR DICER1 DKK4 DLG1 DLG5 DLGAP1 DLGAP4 DNMT1 DNMT3A DOCK1 DOK5 DSP DTNA DUSP1 DUSP6 EBF1 EBF2 EDN1 EDN2 EDN3 EDNRA EDNRB EFNB2 EGFR EGR1 EGR4 EIF2AK4 EIF4EBP1 ELN ELP3 ELP4 EMX2 EN1 ENPEP ENPP1 EPHA1 EPHA3 EPHA5 EPHB1 EPOR ERBB3 ERBIN EREG ETS2 F5 FABP4 FADS1 FAS FBN1 FEZ1 FGF1 FGF14 FGF9 FGFBP1 FGFR1 FGFR2 FGFR3 FLNA FLRT3 FLT3 FN1 FOS FOXC1 FOXO3 FREM3 FRZB FSHR FSTL1 FXN FXYD6 FZD3 GAB1 GABARAP GABRB2 GABRE GABRG2 GABRR1 GADD45A GAL GALR3 GATA1 GATA4 GCLC GCLM GDF2 GDF9 GGT1 GHRHR GLI2 GLI3 GLP1R GLRB GLUD1 GLUD2 GLUL GMFB GNA11 GNA12 GNA13 GNAL GNAQ GNB3 GNG2 GNL3 GNRHR GOLPH3 GPBAR1 GPC3 GPR176 GPR50 GRB10 GRIA1 GRIA2 GRIA4 GRIK1 GRIK5 GRIN2C GRIN2D GRK2 GRK5 GRK6 GRM3 GRN GRP GSK3A GSS GSTA1 GTF2H1 GULP1 GYS2 HABP2 HCN4 HDAC2 HDAC5 HDAC9 HDC HIF1A HIPK3 HMGA2 HMGB1 HMGCS2 HNF1A HNF4A HOMER3 HP HPS4 HRH1 HRH3 HSD17B1 HSD17B12 HSD3B1 HSP90B1 HSPA1L HSPA4 HSPA5 HSPA8 HSPD1 HSPG2 HTRA1 HTT ICOSLG IDE IDH1 IDO2 IFNAR1 IGF1R IGF2BP2 IGF2R IGFBP1 IKBKE IKZF1 IL11 IL12RB1 IL13 IL17A IL17RA IL1A IL1R1 IL21 IL4R IL6R IMPA1 IMPDH2 INHA INHBA INSIG2 INSR IRS1 IRS2 ISL1 ITGA1 ITGA8 ITGAM ITGAV ITGB1 ITGB2 ITGB8 ITK ITPR2 JAG1 JAG2 JAK2 KALRN KCNE1 KCNE2 KCNH2 KCNH5 KCNH7 KCNIP4 KCNJ5 KCNJ6 KCNJ9 KCNQ1 KCTD12 KCTD7 KDR KIF3A KLF13 KLF5 KLF6 KMT2A KRAS KRIT1 KSR2 LARGE1 LDLR LEF1 LIF LIFR LIN7C LMX1A LPAR1 LPL LRP1 LRPAP1 LRRK2 LTA4H LYN MAGI1 MAGI2 MAP1A MAP2K5 MAP3K3 MAP3K7 MAPK14 MAPK4 MAPK8 MAPK8IP1 MAT2A MB MBD2 MC2R MC5R MCHR2 MCL1 MDK MDM2 MDM4 MEGF10 MIF MITF MME MMP2 MMP9 MMRN1 MPL MPZL1 MRTFA MSH2 MSX1 MSX2 MTMR12 MTTP MUC4 MVP MYCBP2 MYH11 MYH9 MYO3A NADSYN1 NALCN NAPA NBN NCAM1 NCBP2 NCOA2 NCOR2 NCS1 NDE1 NDUFS1 NDUFS7 NECTIN1 NEFM NEGR1 NEK6 NEO1 NET1 NEUROD1 NFASC NFATC2 NFE2L2 NFKB1 NFKB2 NFYB NKX2-1 NOD2 NOS2 NOTCH1 NOTCH2 NOTCH3 NOTCH4 NOVA1 NPAS3 NPHP1 NPPB NPR1 NPR2 NQO1 NR1H4 NR1I2 NR2F2 NR2F6 NR3C1 NR4A1 NR4A3 NRIP1 NRP1 NT5E NTSR1 NUDT3 NUFIP1 NUMB NUMBL NXN NXPH2 NXPH3 OBSL1 OLIG2 OPA1 OPN4 OR2K2 ORM1 OSM OTX2 OXER1 P2RX1 P2RX7 PADI2 PADI4 PAG1 PAK2 PAK3 PAK5 PAPPA PARD6B PARK7 PAWR PAX7 PAX8 PBRM1 PCLO PCM1 PCNT PCSK1 PCSK5 PDE5A PDE7B PDE9A PDGFB PDXK PDYN PEMT PENK PHGDH PI4KA PIAS2 PICALM PIK3C2A PIK3C2G PIK3C3 PIK3CB PINK1 PIP4K2A PIP5K1B PKP1 PLA2G1B PLA2G4A PLA2G4C PLA2G7 PLAA PLCB2 PLCB4 PLCE1 PLCG2 PLD1 PLEK PLXNA2 PLXNB1 PNMT POMT1 POU1F1 POU3F2 POU3F3 PPARA PPARGC1A PPARGC1B PPM1A PPP1R2 PPP2R2A PPP3CA PPP3CB PPP3R1 PPT1 PRDM1 PRDX2 PRKAA1 PRKAA2 PRKAG2 PRKAR1A PRKAR2B PRKCA PRKCE PRKCH PRKCQ PRKG1 PRNP PROKR2 PROM1 PRR5 PSEN1 PSMD4 PSMD9 PTCH1 PTGDR PTGER4 PTGS1 PTN PTPN21 PTPN22 PTPRA PTPRD PTPRF PTPRG PTPRO PTPRR PTPRU PVR QKI RAB2A RAB3A RAB40AL RAD1 RALGDS RAN RAPGEF6 RASA1 RASD2 RASGRF2 RCAN1 RDH8 RELA REST RET RGN RGS10 RGS12 RGS16 RGS18 RGS2 RGS4 RGS5 RGS8 RHAG RHCG RHEB RHOA RIPK1 RNF128 ROCK1 ROCK2 ROR1 RORB RPS6 RPS6KB1 RREB1 RRM2B RTN4 RTN4R RUNX1 RXFP3 RYR2 S1PR1 SCARA3 SCARB1 SCGB1A1 SCN2B SCN5A SDC1 SDC3 SDCBP SDCBP2 SELE SEMA3A SEMA6A SERPINA1 SFN SGCE SIM2 SIRT1 SIRT5 SLAMF1 SLC10A1 SLC12A2 SLC15A1 SLC17A3 SLC17A6 SLC17A7 SLC18A2 SLC1A2 SLC1A4 SLC22A3 SLC22A6 SLC24A5 SLC29A2 SLC2A1 SLC2A4 SLC30A3 SLC30A8 SLC38A1 SLC39A3 SLC39A4 SLC39A8 SLC39A9 SLC4A4 SLC5A4 SLC6A11 SLC6A13 SLC6A20 SLC6A5 SLC6A9 SLC9A1 SLC9A3 SLITRK2 SLITRK6 SMAD4 SMARCA2 SMARCA4 SMARCB1 SMARCC1 SMARCE1 SMC1A SMOX SMPD1 SMS SNAP29 SOAT1 SOD2 SORCS2 SORL1 SOS1 SOX10 SP100 SP4 SPG21 SQSTM1 SRA1 SREBF2 SRR SSTR1 SSTR2 SSTR3 SSTR4 ST18 STAC STAT3 STK11 STK24 STMN1 STX2 SULT4A1 SV2A SV2B SYNGR1 SYNJ1 SYNJ2 SYP SYT1 TAC3 TACC2 TACR2 TACR3 TAL1 TBX2 TBX4 TBX5 TCF12 TCF7L1 TEAD4 TEC TEF TF TFAP2B TFCP2 TFDP1 TFRC TGFBR1 TGFBR2 TGIF1 TGM2 THAP1 THRB TIMP2 TIMP3 TIRAP TLR2 TLR4 TLR5 TLR9 TNFRSF13B TNFRSF1A TNFSF4 TNIK TNR TNXB TOB1 TOR1A TP53 TPT1 TRIB1 TRIB3 TRPA1 TRPM2 TRPM7 TRPS1 TSHR TSPAN8 TTC3 TWIST1 TXN UBE2D1 UCN2 UCP2 UCP3 UHMK1 UNC5C USP46 UTRN VAMP3 VAPA VAV2 VAV3 VCAM1 VCAN VDR VIPR2 VPS45 VRK2 VWF WDR1 WNT2B WRN WT1 XRCC4 YWHAG YWHAH YY1 ZBTB32 ZEB1 ZEB2 ZFHX3

Column: 12864_2017_3667_MOESM14_ESM.xlsx-GSE25507_PBC_NBC_significant-Significant_PBC_NBC_genes_in_GSE25507
Genes (532): ABCB6 ABCC6 ACAN ACE ACP1 ACSL6 ACTN2 ACVR1B ADAM10 ADAM17 ADAM22 ADAMTS1 ADCY2 ADCY6 ADCY9 ADCYAP1R1 ADGRB2 ADGRB3 ADGRG1 ADGRV1 ADORA1 ADRB3 AFF1 AHSG AJAP1 AKAP13 AKAP5 AKAP9 AKR1C1 AKR1C2 AKR1D1 AKT1 AKT2 AMBP AMH ANGPT1 ANKH ANO2 ANPEP ANXA7 APBB2 APOA4 APOA5 APOB APOC3 ARHGEF11 ARID1A ARID4A ARNT ARVCF ASCL1 ASPM ATF5 ATF7IP ATN1 ATP13A4 ATP2A2 ATP2B1 ATP7A ATXN3 AVPR2 BAD BAG1 BCAN BCR BDKRB2 BLK BMP4 BMP7 BMPR2 BRAP BTG2 C5 CACNA1E CACNA2D4 CACNG3 CACNG5 CADM3 CALCA CALCB CALHM1 CAMK1D CAMKK2 CAMKV CASP8 CBL CCDC88A CCKAR CCND2 CCR2 CCR5 CD14 CD274 CD34 CD36 CD40 CDC25A CDC42 CELF2 CERT1 CHAT CHKB CHRNA2 CHRNA3 CHRNA6 CHRNB2 CHRND CHRNG CHST2 CLCN2 CLDN11 CLSTN2 CNBP CNTFR CNTN1 CNTN2 COL4A4 COL5A1 COL6A1 COL6A2 COL7A1 CORO1A CPT1A CR1 CREB1 CRHR1 CSH2 CSNK1G2 CSNK2A1 CSPG5 CSTB CTNNA1 CTSD CUX1 CXCL16 CYBA CYBB CYP27B1 CYP2R1 CYP3A4 DAB2 DCC DDIT3 DDR1 DDR2 DGCR8 DICER1 DLGAP1 DLGAP4 DOCK1 DOK5 DPP4 DTNA EGFR EGR1 EGR3 EGR4 EIF4EBP1 ELN ELOVL4 ELP3 EPHA1 EPHB1 EPHX1 EPO ERBB3 ETS2 F5 FAS FBN1 FEZ1 FGF1 FGF2 FGF9 FGFR1 FGFR2 FLRT2 FLRT3 FN1 FOXO3 FZD2 FZD3 FZD9 GAB1 GABARAP GALR1 GATA1 GATA4 GATA5 GCK GCLM GDF2 GDF9 GDNF GGT1 GH1 GIPR GJA8 GLI2 GLP1R GLUL GMFB GMPS GNAI2 GNAL GNB3 GPBAR1 GPR17 GPR176 GPR6 GPX3 GRB2 GRIA1 GRIK1 GRIK4 GRIK5 GRIN2C GRIN3A GRIN3B GRK2 GRK5 GRM2 GRN GRP GSR GSS GTF2H1 GULP1 HCN4 HDAC10 HDAC9 HDC HIPK3 HMGA2 HNF1A HNF4A HOMER2 HOMER3 HRH3 HSPA1L HSPA8 HTR1F ICAM1 ICOSLG IDE IDH1 IFNAR1 IGF1R IGF2R IGFBP7 IKZF1 IL11 IL13 IL17RA IL23R IL2RB IL6R IMPDH2 INHA INHBA ITGA9 ITGAM ITGB1 ITGB8 ITPR2 JAG1 KALRN KCNAB1 KCNE1 KCNE2 KCNH1 KCNH2 KCNJ5 KCNJ6 KCTD7 KIF3A KMT2A KREMEN1 LIN7C LPAR1 LPO LRRK2 LYN MAP1B MAP3K7 MAPK14 MAPK4 MAPK8 MATK MC1R MC5R MCL1 MEGF10 MGLL MLC1 MME MMP2 MMP9 MPZ MTOR MUC4 MYCBP2 NALCN NAPA NBN NCAM1 NCAN NCDN NCOA2 NCOR2 NDE1 NECTIN1 NEK6 NET1 NFASC NFAT5 NFATC2 NFE2L2 NFKB2 NOD2 NOTCH1 NOTCH2 NOTCH3 NOTCH4 NPHP1 NPPA NPPB NPR1 NPR2 NR1I2 NR2F2 NR3C1 NR4A1 NR4A3 NRIP1 NRP1 NTS NUDT3 NUMB NXPH2 OBSL1 OPA1 OSM PAG1 PAK2 PAK5 PAPPA PARD3 PARK7 PAWR PAX8 PBRM1 PCLO PCM1 PCNT PCSK5 PCSK9 PDE5A PDE6C PDGFB PDXK PDYN PEA15 PENK PER3 PHLPP1 PICALM PIK3C2A PIK3C3 PIK3CB PINK1 PIP4K2A PIWIL2 PKD1 PKP1 PLA2G1B PLA2G4C PLAA PLCE1 PLCG1 PLD1 PLD2 PLEK PNMT POU3F2 PPARGC1A PPARGC1B PPM1A PPP2R2A PPP3CA PPP3CB PPP3R1 PRDM1 PRDX2 PRKAA1 PRKAA2 PRKAG2 PRKAR1A PRKCE PRKCG PRKCH PRKG1 PSEN1 PSEN2 PSMB7 PSMD4 PTGDR PTK7 PTN PTPN21 PTPRF PTPRG PTPRO PTPRU PVR QKI RAB2A RAD1 RALGDS RCAN1 RELA RET RGS10 RGS12 RGS18 RGS8 RLN1 ROCK2 ROR1 RPGRIP1L RPS6 RPS6KB1 RREB1 RRM2B RUNX3 SCARB1 SCN2B SCN3A SCT SDC1 SEMA3A SIGMAR1 SIM2 SIRT5 SLC15A1 SLC17A7 SLC17A8 SLC1A6 SLC22A3 SLC22A6 SLC26A6 SLC29A2 SLC4A4 SLC6A11 SLC6A12 SLC9A1 SLCO3A1 SMARCA2 SMARCA4 SMARCE1 SNAP29 SNCA SORCS2 SP100 SPG21 SQSTM1 SRA1 SSTR2 SSTR3 SSTR5 ST18 STAT1 STAT3 STAT4 STIM1 STK24 SV2C SYNGR1 SYNJ2 SYT4 TACC2 TACR1 TACR2 TAL1 TBX2 TBX21 TBX4 TBX5 TEAD4 TFDP1 TFRC TGM2 THAP1 THRB TIMP2 TIMP3 TIRAP TLR2 TNFRSF13B TNFRSF1A TNFSF14 TNIK TNK2 TNR TNXB TOM1 TOR1A TP53 TPT1 TRAF1 TRAF6 TRH TRPS1 TSHR TUBB UBC UCN2 UTRN VAMP3 VCAN VDR VHL VIPR2 VPS45 VWF WDR1 WRN XRCC4 YY1 ZEB1 ZEB2 ZFHX3

Column: 12864_2017_3667_MOESM14_ESM.xlsx-GSE42133_PBC_NBC_significant-Significant_PBC_NBC_genes_in_GSE42133
Genes (214): ABCG1 ACSL4 ACSL6 ACVR1 ADAM10 ADAM17 ADCY9 ADCYAP1R1 ADGRV1 ADRA1A AFF1 AFG3L2 AGER AGO1 AGTR1 AKT1 ALOX12 ALOX5 ANGPT1 ANXA7 APOL2 APPL1 ARID1A ARID4A ASB13 ATM ATN1 ATP1B1 ATP2B4 AXIN1 BCL2L14 BCL9 BCR BMP2 BMPR2 BRCA1 C1QB CABIN1 CACNA1A CACNG5 CAMK1D CBL CCR6 CD274 CD3E CDC42 CHGA CIT CNBP CREB3 CREM CRY2 CSNK1G2 CYFIP2 CYP24A1 DAB2 DBP DGCR8 DICER1 DLG5 DLGAP4 DOCK1 DVL2 ELOVL4 EPHA1 EPM2A EPOR FCGR1A FEZ1 FGF9 GABRE GABRG2 GCLC GDF7 GDI1 GDNF GFRA1 GLRB GNA12 GNAI2 GNAL GRIA4 GRM3 GSR GSTM3 GTF2H1 HAPLN2 HCN2 HDAC3 HMGB1 HOMER2 HPS4 HRH4 HSD3B2 HSPA1L HSPA4 HSPA5 IGF2BP2 IL12B IL19 IRS2 ITGA1 KCNH2 KCTD12 KCTD7 KLF5 KLF6 KREMEN1 LARGE1 LDHA LEF1 LRPAP1 MAB21L1 MAP1A MAPK4 MBD2 MDK MDM2 MEGF10 MLH1 MMP2 MPL MVP MYCBP2 MYH9 NCBP2 NCOR2 NDE1 NDUFS1 NECTIN3 NEK6 NFYB NPPB NRP1 OPA1 OR2K2 PAK2 PAK3 PDE5A PDGFB PEMT PGP PGR PHLPP1 PIAS2 PIP4K2A PLCG1 PPARG PPP1R2 PPP3CB PRKAA1 PRKAG1 PRKCA PRKCH PRKCQ PRKG1 PRNP PTGFR PTGS1 PTH PTK2B PTPRA PTPRF RAD1 RAPGEF6 RASD2 ROCK1 ROR1 RUNX1 RUNX3 SCN3A SCN5A SERPINA1 SIGMAR1 SIRT5 SLC24A3 SLC29A2 SLC38A1 SLC39A8 SLITRK1 SLITRK6 SMARCA2 SMPD1 SRA1 SREBF1 SSTR1 STAT4 STK24 SULT4A1 TAC3 TAL1 TEF TGFBR2 TGIF1 TLR5 TNIK TOB1 TRPM7 TRPS1 TTC3 UBE2D1 UGT1A1 UGT1A6 UHMK1 USP46 VAV3 VDAC2 VHL VIPR2 VWF WDR1 XRCC4 YWHAH YY1

Column: 12864_2017_3667_MOESM14_ESM.xlsx-PBC_NBC_significant_3datasets-Both_process_and_network-based_candidates_significantly_differentially_expressed_in_the_tree_datasets
Genes (64): ACSL6 ADAM10 ADAM17 ADCY9 ADCYAP1R1 ADGRV1 AFF1 AKT1 ARID1A ARID4A ATN1 BCR BMPR2 CBL CDC42 CNBP CSNK1G2 DAB2 DGCR8 DICER1 DLGAP4 DOCK1 EPHA1 FEZ1 FGF9 GNAL GTF2H1 HSPA1L KCNH2 KCTD7 MAPK4 MEGF10 MMP2 MYCBP2 NCOR2 NDE1 NEK6 NPPB NRP1 OPA1 PAK2 PDE5A PDGFB PIP4K2A PPP3CB PRKAA1 PRKCH PRKG1 PTPRF RAD1 ROR1 SIRT5 SLC29A2 SMARCA2 SRA1 STK24 TAL1 TNIK TRPS1 VIPR2 VWF WDR1 XRCC4 YY1
